Paper: PMC8547332
Gene lists read by software from the paper's tables and supplementary files (Rummagene). Names were converted to human gene symbols, whatever the organism studied; row order is not kept.

Column: nihms-1745535.nxml--Gene
Caption: correlated with dopamine- and reward regulation were selected to comprise the GARS® genetic panel (**Table 1**)  GARS® is based on the following genes linked to hypodopaminergiaDRD1DRD2DRD3DRD4COMTOPRM1DAT1MOA-A5HTTLPRGABRB3
Genes (8): DRD1 OPRM1 SLC6A3 DRD2 DRD3 COMT GABRB3 DRD4
